Paper: PMC7837046 (part 1 of 6)
Source: Rummagene, which extracts columns of genes from supplementary tables. Genes are given as human symbols even where the study used another organism, and not in the table's order.

Column: mmc1.pdf-20-Unnamed_0
Caption: Multimedia component 1
Genes (23): CBR4, CCL20, CCL24, CCL7, CSPP1, CXCL2, FCRL2, GSDMB, HDAC10, IFITM10, IFT27, IL10, IL1A, LIF, PAQR8, SLC15A2, TIPE2, TNFRSF21, ULBP2, VEGFA, ZMAT1, ZNF133, ZNF512

Column: mmc4.xlsx-xCell_signatures_txt-Unnamed_2
Caption: Multimedia component 4
Genes (187): AADAC, AAMP, ABAT, ABCA3, ABCB7, ABCD2, ABCF1, ABL2, ABO, ACACB, ACADL, ACADVL, ACAN, ACHE, ACP2, ACRV1, ACTA1, ACTA2, ACTG1, ACTN2, ACVRL1, ACYP2, ADAM8, ADARB2, ADCY3, ADCY8, ADCYAP1R1, ADD1, ADH1B, ADH5, ADM, ADORA3, ADRA1D, ADRA2B, ADSL, ADSS2, AFM, AGTR2, AHCY, AIF1, AIRE, AK1, AK2, ALAS2, ALCAM, ALDOC, ALOX12, ALOX15, ALPI, ALPL, AMBN, AMHR2, AMPD1, ANGPT2, ANXA3, AP1G1, APAF1, APBB1, APLNR, APOC3, ARAF, ARCN1, ARF4, ARG1, ARHGAP6, ARL1, ART1, ASGR2, ATIC, ATP5PF, ATP6V1C1, AVP, AZU1, BAD, BDKRB2, BGN, BIK, BLK, BMPR1A, BMX, BUB1B, C1QA, C3AR1, CA1, CA4, CA6, CA8, CACNB1, CALM1, CALML3, CAMLG, CASP5, CASP8, CAV3, CBR3, CCNG1, CCNT2, CCR3, CCR4, CCR7, CD19, CD1A, CD1B, CD1C, CD2, CD27, CD28, CD34, CD3D, CD3E, CD3G, CD4, CD40LG, CD5, CD6, CD70, CD80, CD8A, CD8B, CDH15, CDH6, CDK1, CDK4, CDKN1C, CEACAM3, CEACAM8, CENPA, CHD4, CHRNE, CLC, CLCN7, CLDN4, CLK1, CNN1, COL10A1, COPA, COPB1, COX10, COX6C, CRHBP, CSHL1, CSNK1A1, CTLA4, CXCR5, DCT, DCTD, DHX8, DSG3, ENTPD2, EPHA3, EVC, F3, FASLG, FCER1A, FCN1, FGF7, FLNB, FLT1, FLT3, FLT4, FXN, GJA4, GP1BA, GPR15, GZMB, GZMH, GZMK, HTR7, IFNG, IL2RB, IL5, KLRD1, KRIT1, MS4A2, MS4A3, NQO1, PHKG1, RERE, RHOA, RPN2, RUNX2, SCGB2A2, SFN, SLC25A20, TNFRSF17, TNFSF8, TOR1A

Column: mmc4.xlsx-xCell_signatures_txt-Unnamed_3
Caption: Multimedia component 4
Genes (243): ABCD1, ABCD2, ACACB, ACADL, ACADS, ACADVL, ACAN, ACAT1, ACE, ACP2, ACP5, ACTA1, ACTG2, ACTL6A, ACTN2, ACVR2B, ADCY2, ADCY3, ADCY8, ADH1A, ADH1B, ADH5, ADORA1, ADPRH, ADRA1B, ADRA2A, ADRA2B, ADSS2, AGTR2, AIF1, AK1, ALAS2, ALCAM, ALDOA, ALDOC, ALK, ALOX12, ALOX15, ALOX15B, ALPL, AMD1, AMHR2, AMPD1, ANGPT2, ANXA1, ANXA11, ANXA3, AP1B1, AP1S1, APAF1, APOA1, AQP9, ARF4, ARF5, ARHGAP6, ARL1, ARR3, ARSB, ART4, ASGR2, ASPA, ATOX1, ATP1A2, ATP1A3, ATP2A2, ATP5MC3, ATP5PF, AVP, AZU1, BAD, BCS1L, BLK, BMP3, BMP8B, BMPR1A, BMX, BRCA1, BST2, BTK, C1QA, C1QB, C7, C8G, CA1, CA4, CA6, CALM1, CALML3, CAPN3, CAPZB, CASP5, CASP8, CASQ2, CBL, CBR3, CCNB1, CCNT2, CCR4, CCR7, CCR8, CD19, CD1A, CD1B, CD1C, CD1E, CD2, CD247, CD27, CD28, CD33, CD37, CD3E, CD3G, CD4, CD40LG, CD48, CD5, CD52, CD5L, CD6, CD7, CD72, CD79A, CD86, CD8A, CD8B, CDC27, CDH15, CDH16, CDH3, CDK4, CDKN1C, CEACAM3, CEBPE, CENPE, CETN2, CETP, CFAP410, CHIT1, CHRNE, CLC, CLCN1, CLCN2, CLDN4, COL11A1, COL17A1, COMP, COPA, COPB1, COX6C, CPA3, CRHBP, CRYGD, CSF2, CSF3R, CSHL1, CSTA, CSTF1, CTLA4, CTSW, CX3CR1, CXCR3, CXCR5, CYC1, DDOST, DEFA4, DLAT, DNASE1L3, DNTT, DPT, DRP2, DSC2, DVL1, EDN2, EEF1D, ELN, ENTPD3, EPB42, EVC, EXTL1, F13A1, F2RL2, F3, FASLG, FCAR, FCGR3B, FCN1, FGR, FKTN, FLT3, FLT4, FMO1, FTL, FUT7, GATA1, GDNF, GIPR, GJA4, GJB5, GNG3, GP1BA, GPR25, GZMA, GZMB, GZMH, HAS1, HBD, HYAL2, IFNG, IL13, IL1A, IL2RA, IL2RB, IL3RA, IL5, KLRD1, LAG3, LGALS1, LPAR4, MLANA, MMP17, MS4A1, MS4A2, MS4A3, NCR1, NPY5R, PCCB, PF4V1, PHKG1, PRMT2, PTGDR, RARA, RHOA, SELE, SFN, SLAMF1, SLC25A6, SLC31A1, SMAD5, TACSTD2, TIE1, TNFRSF17, TNFRSF8

Column: mmc4.xlsx-xCell_signatures_txt-Unnamed_4
Caption: Multimedia component 4
Genes (275): ABCD1, ACAT1, ACP5, ACTN2, ADH1A, ADH1C, ADH5, ADH6, ADRA2A, ADRA2B, ADSL, AEBP1, AGXT, AK1, ALCAM, ALDH1A3, ALDH9A1, ALDOA, ALDOC, ALK, ALOX15B, ALPL, AMD1, AMPD1, ANK2, ANXA1, ANXA11, ANXA2, ANXA3, ANXA5, ANXA7, AP2A2, AP2S1, APLP1, APOA1, APOC3, AQP8, ARCN1, ARF4, ARHGAP6, ARL1, ARNT, ARSB, ART3, ART4, ARVCF, ASGR2, ASPA, ATOH1, ATP1B1, ATP1B2, ATP5MC3, ATP5PF, ATP6V0C, ATP6V1A, ATR, AVP, AZU1, BARD1, BCL2L11, BEST1, BGN, BIRC5, BLK, BMP3, BMPR1A, BMX, BNIP2, BPI, BUB1, C1QA, C1QB, C6, C7, C8G, CA4, CACNA1B, CACNA1C, CACNA1F, CACNB1, CALR, CAPN3, CASP5, CASP8, CCKAR, CCL13, CCNC, CCNT1, CCR3, CCR4, CCR8, CCT6A, CD19, CD1A, CD1B, CD1C, CD1E, CD2, CD22, CD247, CD27, CD28, CD34, CD37, CD3D, CD3E, CD3G, CD4, CD40LG, CD48, CD5, CD53, CD5L, CD6, CD7, CD70, CD72, CD79B, CD80, CD86, CD8A, CD8B, CDH15, CDK7, CDKN1C, CEACAM3, CEACAM4, CENPF, CFAP410, CFP, CHD4, CHRNG, CLC, CLEC1A, CNN1, CNTFR, COL10A1, COL17A1, COMP, COPB1, CPA3, CR1, CRHBP, CSF1, CSF1R, CSF2, CSNK1A1, CSTA, CTLA4, CTSW, CX3CR1, CXCR1, CXCR5, CYBB, CYP19A1, DBI, DCTD, DLAT, DNA2, DNAJB1, DNASE1L3, DNTT, DSC1, DSC2, DSG3, DYNC1LI2, EDN2, EEF1D, ELF3, ELN, EPB42, ERG, F13A1, FABP7, FASLG, FCAR, FCER1A, FCER2, FCGR3B, FCN1, FDX1, FGB, FGR, FKBP2, FKTN, FLNB, FLT1, FLT3, FLT4, FMNL1, FOXD1, FUT7, FXN, GABRR2, GGCX, GIPR, GJA3, GLB1, GP1BA, GPD1, GPR183, GPR27, GRB7, GSDME, GSTM5, GYPA, GZMB, GZMK, H3-3B, HAS1, HBD, HLA-DOA, HTR2A, HTR2B, IFNG, IGLL1, IL12B, IL13, IL16, IL2RA, IL5, INSM1, KCNN3, KDR, KIF22, KLRD1, KRT5, LAG3, LIM2, MAD2L1, MAPK12, MAPK14, MLANA, MS4A1, MS4A3, MUSK, MYF5, NDUFS4, PF4V1, PHKG1, PI4KB, PLA2G5, PLCL1, PLS3, PNMT, PRB3, PRSS8, PTGDR, PTPN4, RANGAP1, RARA, RHAG, RHOA, RHOC, RHOG, S100G, SELE, SELP, SELPLG, SFN, SLC25A6, SMAD5, SNRPC, SPTAN1, SSR1, SSX5, TACSTD2, TATDN2, TIE1, TNFRSF8, TNFSF8, TOR1A, TRPM1, VWF, XCL1

Column: mmc4.xlsx-xCell_signatures_txt-Unnamed_5
Caption: Multimedia component 4
Genes (303): ABCD1, ADH1A, ADH1B, ADH1C, ADH6, ADPRH, AFM, AKT2, ALCAM, ALK, ALOX15B, AMPD1, ANGPT2, ANXA1, ANXA11, ANXA5, ANXA7, AP1M2, AP2M1, AP2S1, APOC3, APOD, ARF1, ARF4, ARF5, ARHGAP4, ARHGAP6, ARL1, ARPC1A, ART1, ART4, ARVCF, ASPA, ATF1, ATP1A3, ATP1B3, ATP2B2, ATP5MC1, ATP5PF, ATP6V0A1, ATP6V0C, ATP6V1A, ATP6V1C1, ATP6V1E1, AVP, BAG2, BCL2A1, BGN, BMP8B, BMPR1A, BMX, BPI, BRCA1, BUB1, BYSL, C7, C8A, CA4, CACNA1B, CACNA1C, CACNA1F, CACNB1, CALML3, CAMLG, CAPN3, CAPRIN1, CASP8, CASQ2, CBL, CCL13, CCL17, CCL21, CCL8, CCNA2, CCR3, CCR4, CCR6, CCR7, CCR8, CD19, CD1A, CD1B, CD1C, CD1E, CD2, CD22, CD247, CD27, CD28, CD37, CD3D, CD3E, CD3G, CD4, CD40LG, CD5, CD52, CD5L, CD6, CD7, CD79A, CD79B, CD80, CD8A, CD8B, CDH15, CDH9, CDKL5, CENPE, CHRNB2, CHRNE, CLDN5, CNN1, COL11A1, COL4A1, COMP, COPA, CPA3, CRHBP, CRX, CSF2RB, CSHL1, CSTA, CTLA4, CTSG, CTSK, CTSW, CX3CR1, CXCL9, CXCR1, CXCR2, CXCR3, CXCR5, CYP19A1, CYP27B1, DAB1, DBI, DCTD, DCTN1, DDOST, DDX1, DEFA4, DES, DHX15, DIDO1, DLAT, DNAJB1, DNTT, DPAGT1, DPT, DR1, DRP2, DSC1, DSC3, DSG3, DYNC1LI2, EFNA1, EIF3E, ENTPD2, EPS15, EPYC, ERCC1, ERG, ERN1, EXTL1, F3, FABP7, FCAR, FCER2, FCGR3B, FCN1, FDX1, FGF7, FKTN, FLT3, FOLR2, FOXC2, FOXF1, FPR2, FPR3, FZD2, GAPDH, GDNF, GJA3, GJB5, GLG1, GNLY, GPD1, GPLD1, GPR15, GPR25, GRIK4, GSTM5, GYPA, GYPB, GYPE, GZMB, GZMK, GZMM, H2BC3, H3C1, HCRTR1, HDC, HDLBP, HEXA, HIC1, HOXA11, HP, HTR7, HUS1, HYAL2, IDH3A, IGLL1, IL12B, IL13, IL16, IL18RAP, IL1A, IL3RA, IRF3, IRF4, ISLR, ITGB4, ITK, KCNQ2, KDR, KEL, KIF22, KRT1, KRT14, KRT2, LAD1, LAG3, LBP, LPAR4, LTC4S, MAD2L1, MASP1, MPL, MPO, MS4A1, MS4A3, MSR1, MUSK, MYBPH, MYH7, NCR1, NFATC4, NMUR1, NR2E3, OCA2, ODC1, P2RX1, PCNT, PDE6G, PDE6H, PLA2G1B, PLCL1, PLP2, PLS3, PNOC, POLR2G, PPM1B, PRF1, PRKAG1, PRSS8, PSMD3, PTGDR, PTPN4, PTPRCAP, RANGAP1, RARA, RGS1, RHOC, RHOG, RNASE2, S100A12, S100B, SELE, SELP, SFN, SGCA, SLC25A20, SLPI, SMARCC2, SOD1, SOX18, SPIB, SPTA1, SYPL1, TACSTD2, TEK, TIE1, TMED1, TMEM11, TNFRSF17, TNFSF8, TOR1A, TRADD, TSPO, VWF, XCL1, ZNF236

Column: mmc4.xlsx-xCell_signatures_txt-Unnamed_6
Caption: Multimedia component 4
Genes (311): ABCD1, ADH1B, ADH1C, ADRA1A, AFM, AGT, ANXA2, ANXA3, ANXA5, ANXA7, APOC3, AQP8, ARF4, ARHGAP6, ARHGEF15, ARID3A, ARNT, ARSB, ART1, ART3, ASGR2, ASPA, ATF6B, ATOX1, ATP1B1, ATP1B2, ATP1B3, ATP2A2, ATP5PF, ATP6V0C, ATP6V1A, ATP6V1C1, ATP6V1G2, ATP7B, AURKA, AVP, AVPR1A, B3GNT3, BCL2L11, BEST1, BLVRA, BMP8B, BMPR1A, BMX, BPI, BST1, BTF3, BTK, BUB1B, BUB3, C1QA, C1QB, C1S, C3AR1, C8G, CACNA1C, CACNB3, CAD, CAMP, CAPN3, CAPZB, CASP10, CASP5, CASP8, CAV2, CCL13, CCL17, CCL18, CCL22, CCNA2, CCNF, CCR7, CCR8, CD19, CD1B, CD1C, CD1E, CD22, CD27, CD28, CD300C, CD37, CD3E, CD3G, CD40LG, CD5, CD52, CD63, CD72, CD79A, CD80, CD8A, CD8B, CDH3, CDH9, CDKL5, CEACAM1, CEACAM3, CEBPE, CENPA, CETP, CFP, CHIT1, CKM, CLDN5, CLEC3B, CLIP1, CLTA, COL19A1, COL1A1, COLEC10, COPA, COX4I1, CPA3, CPE, CRHBP, CRYGD, CSNK1A1, CSNK1D, CTLA4, CTSK, CX3CR1, CXCR2, CXCR6, CYP19A1, CYP27B1, DAB1, DBI, DCC, DCTN1, DDOST, DDX10, DDX3X, DEFA4, DHX15, DLAT, DNTT, DR1, DSC1, DSC3, DSG3, DYNC1LI2, EEF1D, EGFR, ELK1, EPB42, EPYC, ERG, ERN1, FABP7, FANCG, FBL, FCER1A, FCN1, FDX1, FEN1, FGF7, FGR, FKBP2, FLT3, FOLR2, FOXC2, FOXD1, FPR2, FPR3, FTL, GIPR, GJB5, GLG1, GNG3, GPC4, GPD1, GPR15, GPR27, GRSF1, GSTM5, GUCA1A, GYPB, GYPE, GZMB, GZMK, H2BC3, H3-3B, H3C1, HADHA, HAND2, HAS1, HBB, HBD, HBEGF, HDC, HEXB, HLA-DQA1, HMOX2, HOXA3, HOXD1, HP, HPGDS, HSPA6, HTR2B, HYAL2, IGLL1, IL2RA, IL2RB, IL3RA, IL5RA, INPP4A, IRF4, ISLR, ITGB4, ITGB6, ITK, JAK3, KALRN, KCNA5, KCNJ13, KCNN3, KDR, KLRD1, KRT1, KRT2, KRT6B, LAMA5, LAMP1, LBP, LY9, LYL1, LZTR1, MEFV, MLLT1, MMP17, MMP19, MNAT1, MPL, MS4A1, MS4A3, MYF5, MYL1, MYL4, MYO16, MYOG, NCK1, NCR1, NEUROD2, NPAT, NPR1, NTRK1, NUBP1, NXT1, P2RX1, PF4V1, PFN2, PGLYRP1, PHOX2A, PKD2L1, PLCG1, PLCL1, PLIN1, PLS3, POU2F2, PPM1B, PRELP, PSMA6, PTGDR, PTGIR, RAPGEF1, RBL2, REV1, RGS13, RHOA, ROBO4, RPL10, RRM2, RUVBL2, S100A10, S100B, SCT, SELE, SELP, SERPINB5, SFN, SGCD, SIM1, SLPI, SMAD2, SNRPC, SOX10, SPIB, SSR4, SSX3, STAM, STXBP2, SYPL1, TACSTD2, TIE1, TKTL1, TMED7, TNFRSF13B, TNFRSF17, TNFSF8, TNXB, TP53TG5, TSPO, UPK3A, VWF, XCL1, XIAP, ZAP70, ZMYM4, ZNF16, ZNF236

Column: mmc4.xlsx-xCell_signatures_txt-Unnamed_7
Caption: Multimedia component 4
Genes (336): ACE, ADAMTS12, ADAMTS8, ADH1C, AFM, AGT, AGTR2, AGXT, ALDH1A2, ANXA2, ANXA3, AP1M2, APOC3, ARCN1, ARF3, ARHGAP6, ARHGEF15, ARL2, ARSA, ART3, ASGR2, ATOX1, ATP1A2, ATP1B2, ATP2A2, ATP2A3, ATP6V0A1, ATP6V0C, ATP6V1C1, AVPR1A, BAD, BAG2, BCL2A1, BGN, BLK, BMP8B, BPI, BRCA1, BTF3, BTK, BTN2A1, BYSL, C1QA, C1QB, C1S, C3AR1, CA8, CACNA1C, CACNA1E, CALM1, CALR, CAMLG, CAPN3, CAST, CAV1, CAV2, CBLC, CCL13, CCL17, CCL18, CCL23, CCL8, CCNF, CCR6, CCR7, CD163, CD180, CD19, CD1A, CD1C, CD1E, CD2, CD22, CD34, CD37, CD3G, CD4, CD40LG, CD48, CD5, CD52, CD6, CD63, CD7, CD72, CD79A, CD79B, CD80, CD86, CD8A, CD8B, CD9, CDC20, CDH11, CDH9, CDK2AP1, CEACAM8, CENPI, CETP, CFAP410, CFP, CHIT1, CHRNB2, CLC, CLCN7, CLDN5, CLEC1B, CNMD, CNR1, COL14A1, COL17A1, COL19A1, COL1A2, COL3A1, COLQ, COPB1, COXFA4, CPA3, CRABP1, CRHBP, CSF3R, CSNK1G3, CTLA4, CTSG, CX3CR1, CXCR1, CXCR2, CXCR3, DAGLA, DDX47, DEFA5, DHX9, DIPK2B, DNAJB1, DNASE1L3, DNTT, DOLK, DPAGT1, DPT, DSC1, DSC3, DSG3, EDN2, EEF1D, EFNB1, EIF2B2, EIF4E2, ENTPD2, EPYC, ERCC1, ERCC3, ERCC8, ERG, ERN1, ESR2, EVPL, F3, FCAR, FCER1A, FCGR3B, FDPS, FEN1, FGR, FKTN, FLT3, FMO2, FOLR2, FPR2, FXN, GDF5, GGCX, GIPR, GJB5, GNAS, GOLGA3, GOLGA4, GPC4, GPD1, GPR15, GPR171, GPR25, GPR27, GPR4, GRIA3, GRSF1, GSTM5, GYPE, GZMA, GZMH, H4C6, HAND2, HAS1, HAUS3, HBB, HDC, HEXA, HIC1, HK3, HMBS, HOXA11, HOXA7, HPD, HS3ST2, HSPA6, HTR2A, HYAL2, IDH3A, IGLL1, IL12B, IL18RAP, IL1A, IL2RB, IL5RA, IPCEF1, IPO5, IRF3, ISLR, ITGAX, ITGB6, JAK3, KALRN, KCNA2, KCNA5, KCNJ1, KCNMB1, KCNN3, KLF1, KLRD1, KRT1, KRT7, L1TD1, LBP, LHX1, LILRA1, LPAR4, MAK, MASP1, MBD4, MCF2L2, MED1, MMP19, MMRN1, MPL, MPO, MRPS2, MS4A1, MS4A2, MS4A3, MSTN, MYBPC2, MYBPH, MYL1, MYL4, MYOD1, MYOM1, NCAPD3, NCR1, NDUFA8, NDUFA9, NFATC4, NFKB1, NMUR1, NOVA2, NPAS1, NPAT, OCA2, OGN, OXA1L, P2RY13, PCCB, PCDH8, PCDHA2, PGLYRP1, PKP4, PLIN1, PLS3, PNMT, PNOC, PNP, POLD2, POLE2, PPP1R1A, PRELP, PRKAG1, PRMT2, PRSS8, PSD, PTK6, PTPN6, PTTG1IP, RAPSN, RBMS1, RGS6, RHOC, RNASE2, RNF216, RNGTT, ROBO4, RPL3L, RPS19, RRAS2, SACM1L, SELP, SERPINI2, SFN, SGCA, SH2D1A, SLAMF1, SLC1A7, SNPH, SNX2, SOX10, SOX15, SPIB, SSR4, STAM, STAP1, SYCP1, TBCC, TGM5, TIE1, TKTL1, TNC, TNFSF18, TNFSF8, TNP2, TPM3, TRADD, TSPO, TTN, TYR, UCP3, VENTX, VPREB1, VWF, WRAP53

Column: mmc4.xlsx-xCell_signatures_txt-Unnamed_8
Caption: Multimedia component 4
Genes (346): ABCA6, ACTL6B, ADAMDEC1, AFM, AGXT, AHSG, AIMP1, ALDH1A2, ALDOB, ANKRD55, ARF4, ARG1, ARHGEF15, ARL1, ASTE1, ATF1, ATP1A2, ATP2A1, ATP2A3, ATP2B2, ATP2B3, ATP5MC1, ATP6V1A, ATP6V1C1, ATP6V1E1, AUP1, BAG3, BMP4, BMP8B, BMPR1A, BNIP2, BPI, BTK, BUB1, C11orf16, C1QB, C3AR1, C4BPA, C7, C8G, CACNB1, CACNB4, CALR, CAMK2A, CAMLG, CAMP, CASP10, CAV1, CBLC, CCL13, CCL17, CCL18, CCL19, CCL24, CCNG1, CCR3, CCR4, CCR7, CCR9, CD19, CD1E, CD2, CD22, CD247, CD27, CD28, CD2AP, CD37, CD3D, CD40LG, CD48, CD5, CD6, CD63, CD72, CD79A, CD79B, CD80, CD86, CD8B, CD9, CDK1, CDK4, CDKN3, CEACAM1, CEBPE, CEP55, CETN2, CETP, CFP, CLC, CLDN5, CLEC10A, CLEC11A, CLNS1A, CLU, COL14A1, COL3A1, COL4A1, COXFA4, CPA3, CPE, CRHBP, CRMP1, CRTAM, CRYGD, CSF2RB, CSNK1D, CSTA, CTLA4, CTNNA3, CTNNBL1, CTSW, CUL7, CXCR1, CXCR2, CXCR6, CYP19A1, DCTN1, DENND1A, DNAJB1, DNAJB14, DNMT1, DNTT, DPT, DRG2, DSG3, DUSP8, EFNA2, ELANE, ELK1, EMCN, EPCAM, EPHB2, ERCC8, EREG, ERG, ESYT1, FCAR, FCER1A, FCGR3B, FEZ2, FGFBP1, FIBP, FKBP15, FKBP2, FKTN, FLT4, FOXC2, FOXD2, FPR2, FPR3, FTL, FZD2, GABRA6, GJB3, GLRX5, GLUD1, GNLY, GOLGA4, GP6, GPR137B, GPR15, GPR171, GPR25, GPR3, GRK6, GRM6, GRSF1, GSTM5, GTF3C1, GYPA, GZMB, GZMH, GZMK, GZMM, HAND2, HAS1, HBB, HBD, HDAC6, HDC, HDLBP, HES2, HIC1, HLA-DQB2, HNRNPAB, HNRNPL, HOXA10, HOXD1, HS3ST2, HSF4, HTR2B, HTR3A, IBSP, ICOS, IDUA, IGBP1, IL16, IL18RAP, IL1A, IL2RA, IL5RA, INHBC, IPCEF1, ITGA9, ITGAX, KCNA5, KDR, KIF26B, KIF5A, KLHL26, KLRB1, KLRD1, KPNB1, KRT2, KRT6A, KRT6B, KSR1, LAD1, LAG3, LAIR2, LAPTM4B, LBP, LIM2, LIMS1, LPAR4, LRP2BP, LRP4, LY6H, LY86, LY9, MBD4, MEFV, MICB, MMP25, MMRN1, MMRN2, MS4A1, MSR1, MTRF1, MYBPC1, MYCT1, MYF5, MYL11, MYL4, MYOG, NCKAP1, NCR1, NDUFS5, NFATC4, NMUR1, NR2F6, NUP98, NXT1, OGN, P4HB, PARN, PCNT, PDE6G, PGK1, PHLDA2, PIR, PKD2L1, PKMYT1, PLA2G5, PLCL1, PLIN1, PLP2, PLXDC1, PNMT, PNOC, PPM1G, PPP2R1B, PPWD1, PRDM4, PRELP, PREPL, PRG2, PRKG1, PRTN3, PTGDR, PTPN6, RAD17, RALA, RAPSN, RARA, RBL2, RGS11, RGS6, RGS9, RHOA, RHOC, RHOG, RNGTT, ROBO4, RPA3, RRP1B, RUNX1, RUNX3, RYR3, S100A12, S1PR2, SCAMP2, SCT, SDC4, SEC14L5, SEMA3F, SEMA6B, SERPINH1, SFN, SHQ1, SIM1, SLC1A2, SLC4A1, SP140, SPATS2, SPIB, SPTAN1, SSR1, STAR, STUB1, SULT2B1, TACO1, TCL1A, TCOF1, TEC, TF, TFCP2, TLR7, TNFRSF8, TNFSF18, TP53TG5, TPP1, TRAF1, TREM1, TRIM27, TSPAN32, TSPO, TYRP1, UFC1, VPREB3, VPS52, VWF, ZNF236, ZNRF4

Column: mmc4.xlsx-xCell_signatures_txt-Unnamed_9
Caption: Multimedia component 4
Genes (365): ABTB2, ACD, ACSBG1, ADAMDEC1, ADAMTS12, ADAMTSL2, ADIPOQ, AHSG, AHSP, ALB, ALDH1A2, ALDH2, AP1M2, APOF, ARHGAP6, ARHGEF15, ARL1, ARNT, ARPC5L, ART4, ASTE1, ATP1B3, ATP2A1, ATP2B2, ATP5PF, ATP6V0A1, ATP6V0C, ATP6V1G2, BAG2, BANP, BEST1, BLVRA, BMX, BNIP2, BTF3, BTNL8, C1QA, C3AR1, C8G, CA1, CA3, CACNA1C, CALB1, CAMKV, CAPN2, CAPN3, CASP10, CASP5, CASQ1, CAV1, CAV2, CAV3, CCL13, CCL17, CCL19, CCL22, CCL23, CCR1, CCR3, CCR4, CCR6, CCR7, CCR8, CD160, CD209, CD22, CD247, CD28, CD33, CD34, CD37, CD3G, CD40LG, CD48, CD53, CD63, CD7, CD70, CD72, CD79A, CD86, CD93, CDH6, CDK1, CDK2, CEACAM8, CENPF, CEP55, CETN2, CFP, CHIT1, CISD1, CLCN7, CLEC1A, CLEC1B, CLNS1A, CLTA, CNN1, COL10A1, COL14A1, COL5A1, COX4I1, CRABP1, CRH, CRHBP, CRTAM, CRYGD, CSF2RB, CSF3R, CSNK1G3, CTBP1, CTLA4, CTRB2, CTSG, CTSW, CXCL9, CXCR2, CXCR6, CYP27B1, DAB1, DDX3X, DEFA4, DERL2, DNAJA2, DNAJB1, DNAJB14, DNAJC4, DNASE1L3, DSC1, DYNC1LI2, DYNLT1, EBF2, ELN, ELP3, EMCN, ENO1, EPCAM, EREG, EVPL, EXTL1, F13A1, FAM124B, FARP2, FAT2, FCER1A, FCRL2, FGF7, FGF8, FGL2, FH, FLT1, FLT3, FLT4, FOXD1, FOXM1, FPR2, FUS, GABRR2, GCK, GEMIN7, GFRA2, GGA2, GJB5, GLI2, GMIP, GOLGA1, GOLGB1, GP6, GPR27, GPR3, GRM7, GSTM5, GTF3C1, GYPA, GYPB, GZMB, GZMH, GZMK, H1-1, H2BC3, HBD, HIC1, HIF1A, HK3, HLA-DQA1, HLA-DQB2, HLCS, HMGB2, HNRNPL, HOXA11, HOXA3, HPGDS, HRC, HS3ST3B1, HTR1B, HYAL2, ICOS, IFNG, IGLL1, IL10RA, IL1A, IMPACT, INHBC, ISLR, ITGA2B, ITGB4, ITK, JAG2, KANK3, KCNK13, KCNK7, KCNN3, KLRG1, KRT1, KRT7, LAG3, LAMA3, LHX1, LILRB2, LONP1, LPAR4, LTA, LTF, LTK, LY6D, LY9, MAP3K7, MAPK3, MED1, MEFV, MFAP3, MGAT5, MMP19, MMRN1, MMRN2, MNDA, MORF4L2, MPL, MS4A1, MS4A2, MS4A6A, MTRF1, MYBL2, MYH7, MYL11, MYL4, MYO15A, NCAN, NCR1, NDFIP1, NDUFS5, NUP37, P2RY13, P2RY14, PARP11, PAX5, PCNT, PDE1B, PGK1, PHF20, PHF3, PI3, PITPNA, PLA2G1B, PLCG1, PLIN1, PLS3, PNOC, PNP, POLDIP3, POLE2, POLR2G, POU3F3, PPP1R1A, PPP2R1B, PRB3, PRELP, PRF1, PRG2, PRKG2, PSG11, PSMA6, PTGER3, PTPN4, PTTG1, RAB25, RAB7A, RAD17, RAG2, RANGAP1, RAPSN, RBL2, RBMS1, RGS1, RGS13, RHAG, RING1, RNASE2, RNF7, ROBO4, RPLP2, RUNX1, RUNX2, S100A12, S100G, S1PR2, SCAMP3, SCARF1, SCT, SEC24A, SH2D1A, SH3BP2, SIT1, SLAMF1, SLC11A1, SLC16A6, SLC31A1, SLC4A1, SLC66A1, SLCO5A1, SLPI, SNED1, SNX2, SOX10, SOX15, SP140, SPIB, SSR1, SSTR3, STAG3, STAM, STAR, STIL, TACSTD2, TBC1D5, TBX21, TBX4, TCL1A, TF, TIE1, TLL2, TLR7, TMEM212, TMEM39B, TNFRSF13B, TNFRSF17, TNFSF11, TNXB, TOMM20, TPSAB1, TRAF3, TRAPPC2L, TREM2, TSPO, TUBB1, TYR, UBA5, UNG, USO1, VPREB3, VWF, ZDHHC18, ZNF197, ZNF394, ZNF408

Column: mmc4.xlsx-xCell_signatures_txt-Unnamed_10
Caption: Multimedia component 4
Genes (354): ABCF2, ACTR3, ADAMTS12, ADIPOQ, AHSP, ALB, ALDH2, ALDH3A2, ALDOB, AMBP, AMZ2, AP2M1, ARHGAP15, ARL1, ARL8B, ARR3, ARSB, ASAP2, ATP6V1E1, ATP6V1G2, BLVRA, BMP8B, BMX, BYSL, C1QA, C1QB, C3AR1, CA3, CA8, CACNA1C, CACNA1S, CAMK2B, CAMLG, CASP10, CASP8, CASQ1, CASQ2, CAST, CCL13, CCL17, CCL19, CCL22, CCL24, CCL25, CCNC, CCNG1, CCR1, CCR3, CCR4, CCR6, CCR7, CD180, CD209, CD22, CD27, CD34, CD40LG, CD52, CD53, CD7, CD72, CD79A, CD79B, CD9, CD93, CD96, CDC25C, CDC50B, CDC5L, CDH11, CDH6, CDK9, CDKL5, CEPT1, CETP, CFP, CHEK1, CHMP7, CIAPIN1, CILP, CLC, CLCA2, CLCN7, CLEC10A, CLEC1A, CLEC1B, COL14A1, COL19A1, COL1A1, COL6A1, COL6A3, COLQ, COMP, COX5B, CPA3, CRMP1, CRTAM, CRYGD, CSF3R, CSNK2A2, CTLA4, CTNNA1, CTSG, CTSW, CXCR2, CYBB, DAD1, DAGLA, DDX5, DEFA4, DENR, DLEC1, DMWD, DNAJB1, DNASE1L3, DNMT1, DNTT, DOC2B, DPP8, DPYS, DSC3, DSP, EBF2, EIF2B2, EIF4G2, EIF5, EMCN, ENTPD1, EPN2, EPX, ERCC3, ERG, ERLIN1, ERN1, ESYT1, EXOC1, EXT2, F13A1, FAT2, FBXL8, FCAR, FCER2, FCRL2, FGR, FKTN, FLT1, FLT3, FOXC2, FSCN2, GDF10, GIPR, GJA4, GJB3, GNG3, GOLGA4, GPI, GPLD1, GPN3, GPR137B, GPR18, GPR3, GPR4, GRK6, GSG1, GYPE, GZMB, GZMH, GZMK, H1-3, H3-3B, H4C3, HAMP, HAND2, HAS1, HBD, HEXA, HMBS, HOXB8, HPGDS, HS3ST3B1, HTR2B, HYAL2, IBSP, ICOS, IFNG, IFRD2, IGLL1, IKZF4, IL17B, IL2RB, IMPDH1, IPO7, IRF6, ISLR, ITGB6, ITGB7, ITIH3, ITIH4, JAK3, KANK3, KCNAB2, KCNJ1, KCNK10, KIF20A, KRT1, KRT5, KRT6B, KSR1, LAD1, LAMB3, LGALS1, LILRA5, LILRB2, LILRB4, LIMS1, LMTK1, LSM2, LTC4S, LYST, MBD4, MCF2L2, MCTS1, MEFV, MGAT2, MICB, MLH3, MMP11, MMRN2, MPHOSPH6, MPO, MRPS2, MS4A6A, MUSK, MYL1, MYOM1, NCK1, NCKAP1, NFATC4, NFKB1, NFYA, NOL12, NPHP4, NPRL2, NPY2R, NXPH3, ONECUT1, OXA1L, P2RY14, PAX5, PCCB, PCLAF, PCNT, PDCD1, PHKB, PKLR, PLCL1, PLXNC1, PNOC, POU6F1, PPP1R1A, PPP2R1B, PRELP, PRF1, PRG2, PRMT2, PRTN3, PSG11, PSMB5, PSMD10, PTCRA, PTGDR, PTGER1, PTGER3, PTGES3, PTGIR, PTN, PTTG1IP, PVRIG, QPCT, RASA2, RBMS1, RHAG, ROBO4, RPL14, RUFY1, RUNX1, RUNX3, S100A12, S100A14, SELE, SFN, SH2D1A, SIGLEC6, SIGLEC8, SIRPG, SKI, SLC12A3, SLC25A44, SLC31A1, SLC35A2, SLC6A12, SMCP, SNRPC, SNRPD1, SOX15, SOX18, SP140, SPIB, SRC, SSR1, SSR4, STAB1, STMN4, STXBP2, SYPL1, TACR1, TBCC, TBX21, TBX4, TESK1, TMEM40, TMEM70, TNFRSF13B, TNFRSF8, TNFSF18, TNFSF8, TNNI1, TPO, TPSAB1, TRAF3, TREM1, TRPM6, TSPO, TUBB1, TUFT1, UBAP2, UBE2G1, UBE4A, UCP3, UMPS, UPK3A, USP36, VN1R1, VPREB1, VPS52, VPS54, WRAP53, XCL1, YIF1A, ZAP70, ZBP1, ZMYM3, ZMYND11, ZNF221

Column: mmc4.xlsx-xCell_signatures_txt-Unnamed_11
Caption: Multimedia component 4
Genes (334): ADAM12, ADAMTS8, ADAMTSL2, ADIPOQ, AIMP2, ALDH1A1, ALDH1A2, ALDH3A2, ALDOB, AMBP, APOF, ARHGEF15, ARL4C, ARPP21, ART1, ATP5F1C, ATP6V0A1, ATXN7, BAD, BAG2, BAIAP3, BANP, C1QA, C3AR1, CA1, CA7, CABIN1, CACNA1A, CACNA1S, CACNB1, CAMP, CANX, CAPN2, CAV1, CBR3, CCL17, CCL22, CCL23, CCL24, CCNA2, CCR1, CCR2, CCR3, CCR7, CCR8, CCR9, CCT6A, CD180, CD1C, CD1E, CD2, CD209, CD22, CD27, CD28, CD2AP, CD33, CD34, CD37, CD4, CD48, CD63, CD72, CD79A, CD79B, CD84, CD8A, CD96, CDC14A, CDC25C, CDC27, CDC50B, CDH18, CDK1, CENPA, CETN2, CETP, CFP, CHN1, CILP, CIRBP, CLCN5, CLDN4, CLEC10A, CLEC1B, CNN1, COL10A1, COL14A1, COL1A2, COL6A2, COLEC10, COPB1, COQ3, COX4I1, COX5B, COX7C, CRHBP, CRY2, CRYBB1, CSF1, CSF1R, CSN1S1, CSNK1A1, CSNK1G3, CTSG, CTSW, CUEDC2, CUX2, CXCR6, CYC1, CYP19A1, DAB1, DDX47, DENND1A, DES, DNTT, DRP2, DSC1, DSG3, DUT, DYNC1LI2, EBF2, EFNB3, EIF2B2, ELK1, EMCN, ENO1, ERG, ETV3, F3, FBXL5, FCER1A, FCER2, FCGR3B, FGF7, FGFBP1, FKTN, FLT3, FOXI1, FOXP3, FPR3, FSCN2, GGA2, GGCX, GIMAP4, GIPR, GJB3, GJB5, GLB1, GOLGA4, GOLGB1, GP5, GPD1, GPR4, GPX7, GYG1, GZMB, GZMH, GZMM, H2AX, H2BC17, HAMP, HAND2, HBB, HDC, HDLBP, HIVEP3, HMOX2, HNRNPA2B1, HOXA3, HOXB9, HP, HRH4, HS3ST2, HSF4, HTR1B, IDUA, IFNG, IL18RAP, IL1A, IL5RA, INTS5, IPO5, IRF4, ISLR, KCNA2, KCNMB1, KDELR2, KDM6B, KDR, KIF22, KLF1, KLRB1, KLRD1, KRT19, KRT2, KRT6B, KRT7, KRTAP1-1, LAG3, LAMA3, LAPTM4B, LILRA1, LILRA2, LILRA5, LILRB4, LMTK2, LRRFIP1, LYL1, MAB21L2, MAN2C1, MAPK1, MCF2L2, MEN1, MFAP3, MLF2, MLH1, MMP17, MMP3, MMRN1, MMRN2, MORF4L2, MPO, MTRF1, MYBPC2, MYBPH, MYCT1, MYL1, MYL4, MYOC, NCAN, NCKAP1L, NFRKB, NFYA, NPAT, NUP98, OLIG2, P2RY13, PADI4, PARP11, PDCD1, PFN2, PGK1, PHKB, PIR, PLCG1, PLP2, PLS3, PLXDC1, PLXNB3, PMFBP1, PNOC, POLE2, POU6F1, PPP2R1B, PRG2, PRMT2, PTCRA, PTEN, PTGDR, PTGER3, PTTG1IP, PYHIN1, RAB7A, RAD50, RAG2, RALA, RASSF7, RBL2, RER1, RFX2, RGS1, RGS11, RIC8A, RNF113A, RNGTT, RNPEPL1, RNPS1, ROBO4, RYR3, S100A12, S100A14, S1PR2, SACM1L, SCRG1, SDAD1, SGCG, SIGLEC6, SLC10A3, SLC11A1, SLC31A1, SLC38A7, SLC45A2, SLC5A2, SLC6A13, SMC6, SNPH, SNX5, SON, SORCS3, SPIB, SPINT1, SPINT2, STAG3, SURF2, TAF6, TEK, THOP1, TKTL1, TLL2, TMEM11, TNC, TNFSF18, TNNT2, TNP2, TNPO3, TP53TG5, TPO, TPP1, TRAT1, TSHR, TUBB1, TYR, UBE2G1, UBE2I, VENTX, VPREB1, VPREB3, WDFY3, ZBTB32, ZMYM4, ZNF221, ZNF3, ZNRF4

Column: mmc4.xlsx-xCell_signatures_txt-Unnamed_12
Caption: Multimedia component 4
Genes (319): ABCA6, ABCC2, ABTB2, ADIPOQ, AIMP1, ALDOB, AMBP, ANPEP, AP1M2, AP4E1, APCS, APOF, ART3, ATG2B, ATP5MC1, BAIAP3, BPI, BUB3, C1QB, CA8, CABP5, CACNA1C, CACNA1S, CACNB1, CACNB2, CACNG1, CALR, CAMLG, CANX, CAPN3, CAV1, CCDC88A, CCKAR, CCL18, CCN4, CCNB1, CCR1, CCR6, CCR8, CD163, CD19, CD209, CD226, CD244, CD33, CD36, CD3D, CD40LG, CD5, CD63, CD72, CD79A, CD79B, CD8B, CDC123, CDC25C, CDH15, CELSR3, CENPA, CEPT1, CETP, CHAF1B, CHEK1, CHIT1, CILP, CLEC10A, CLEC1A, CLEC4A, CLU, COG2, COL10A1, COL19A1, COL1A1, COL3A1, COL5A3, COL8A2, COLEC10, COMP, COX15, COX5B, COX7A1, COX8A, CPA3, CRTAM, CRYGD, CSF1, CSF1R, CSF2RB, CSNK1G3, CSNK2A2, CTLA4, CTNNA1, CTNNBL1, CTRB2, CUL1, CUX2, CXCL9, CXCR2, CXCR6, CYBB, CYP19A1, DAGLA, DAZL, DDX3X, DHX9, DIPK2B, DOC2B, DPEP2, DPF3, DPT, DRC4, DSP, DYNLT1, EIF4E2, EMILIN1, ENTPD1, EPB42, EPHA1, ESR2, ETV3, FANCA, FARP2, FBXL5, FCER1A, FCRL2, FDPS, FDX1, FKBP15, FLNB, FLT3, FOXC2, FOXP3, FPR2, FPR3, FTO, GFRA2, GGCX, GJB5, GLT8D1, GLUD1, GMFB, GMIP, GNA15, GNAS, GPR15, GPR183, GRIA1, GRIK3, GRIN1, GZMA, GZMH, H2BC17, H3C1, H3C3, HADHB, HAND2, HDLBP, HIC1, HLA-DOA, HMBS, HMOX2, HNRNPL, HOXA11, HOXA3, HOXD10, HPGDS, HRH2, HSPB7, HTR1B, HTR2B, ICOS, IER3, IGF2BP3, IGLL1, IL16, INSL3, IPCEF1, IPO5, IRF6, ISLR, ITIH4, JAK3, KCNN3, KDR, KIFC1, KIRREL1, KRT17, LAD1, LAG3, LAIR2, LAMB3, LAMP1, LILRB2, LMTK1, LRRC36, LTF, LTK, LY9, LYVE1, MAPK12, MBD4, MCF2L2, MGAT2, MGAT5, MGST3, MINPP1, MMRN2, MPHOSPH6, MPO, MRTFA, MS4A3, MYCT1, MYF5, MYH2, MYL12B, MYL2, MYOG, MYOM1, NCKAP1L, NCR1, NDUFA1, NDUFA8, NEK1, NFATC4, NFRKB, NT5C, OSM, P2RY13, PAK2, PCNT, PDCD10, PI3, PKLR, PLCG1, PLCL1, PLXDC1, PNOC, POLDIP3, POMP, PRELP, PREPL, PRF1, PRG2, PRKAG1, PRL, PRMT2, PRMT5, PRTN3, PSD, PSMA6, PTGDR, PTGER3, PTP4A2, PTPN4, PTPRCAP, PWP1, RAPGEF6, REM1, RGS13, RHAG, RNASE2, RNF7, ROBO4, RRP1B, RYR3, SARDH, SDS, SERPINB10, SH2D1A, SHQ1, SIGLEC6, SIGLEC8, SKI, SLAMF1, SLC19A1, SLC4A1, SLC9A5, SLCO5A1, SNX2, SPAG8, SSR4, TACSTD2, TAF15, TBC1D5, TBX4, TCEAL4, TGM5, THBD, TIE1, TLR7, TNC, TNFRSF13B, TNFSF11, TNFSF18, TPO, TPSAB1, TRADD, TRAF3, TREM1, TSHB, TSPAN13, TSPAN32, TTLL5, TXNL4A, TYRP1, UAP1L1, UBE2G1, UBE2I, UBE2L3, UTP20, VCAN, VENTX, VPREB1, VPREB3, XPO7, ZBTB32, ZMYND11, ZNF221, ZNF282

Column: mmc4.xlsx-xCell_signatures_txt-Unnamed_13
Caption: Multimedia component 4
Genes (319): AAK1, ABTB2, ACD, ACE, ADIPOQ, ADNP, AGK, AHSP, ALG8, AMBP, ANPEP, AOX1, APCS, APOA1, APOF, ARHGEF1, ARHGEF15, ARPP21, B3GNT3, BAIAP3, BRDT, BTN2A1, BUD31, C3AR1, CABIN1, CACNA1A, CACNB4, CACNG1, CANX, CAPNS1, CASP10, CASQ1, CBY1, CCL13, CCL22, CCN2, CCR4, CCR5, CCT6A, CD101, CD209, CD34, CD3E, CD3G, CD6, CD63, CD79A, CD79B, CD80, CDC14A, CDK1, CDK2, CDK9, CEACAM4, CENPA, CFP, CHAD, CHMP2A, CHRNG, CILP, CLCN7, CLDN5, CLEC5A, CLIC1, CLSTN2, CMKLR1, CNMD, CNN1, CNR2, COL14A1, COL1A2, COL5A1, COL5A3, COPA, COX15, COX7B, COXFA4, CPA3, CRYBB1, CSF3R, CSNK1G3, CTBP1, CTLA4, CTSG, CUL7, CXCR2, CXCR3, CYBA, CYBB, CYP19A1, CYP27A1, DAB1, DAPK2, DCTD, DEFA4, DEPDC5, DHX8, DLAT, DLEC1, DNAH6, DNTT, DPYS, DSP, DSTN, DVL1, DYNC1H1, DYNC1LI2, DYNLL1, EFNB3, EIF1B, EIF2B2, ELAVL3, EREG, ERN1, EXD2, EZH1, FBXO40, FCER1G, FCER2, FEN1, FLT3, FLT4, FMO1, FMO3, FOXP3, FST, GABPA, GALNT8, GATA1, GGCX, GIMAP4, GIMAP6, GJB3, GNA15, GNB3, GNG5, GPR171, GPR4, GPSM3, GRIA3, GRSF1, GUCA1A, GYS2, GZMA, GZMK, H1-1, H3C1, H3C3, HAND2, HDAC6, HEXA, HEXB, HIC1, HINT1, HMGB2, HOXA3, HOXB2, HOXD11, HPD, HRH4, ICOS, IDUA, IFNG, IFRD2, IGLL1, IL18RAP, IL5RA, IMPACT, INPP4A, ITK, JAG2, JAK3, KANK3, KARS1, KCNA5, KCNAB2, KCNE4, KCNK10, KCNK13, KDR, KIF11, KLRD1, KLRG1, KRT6B, L1TD1, LAD1, LOXL1, LPAR4, LRRC36, LSP1, LTC4S, LTK, LY86, LY9, LYL1, LYVE1, MAPKAPK2, MDH2, MGAT2, MGAT5, MGMT, MMP19, MMP25, MMP3, MMP8, MNT, MORF4L2, MRPL15, MS4A1, MS4A4A, MS4A6A, MTRF1, MYCT1, MYH1, MYO9A, NCKAP1L, NDUFB1, NFATC4, NFE2L2, NKG7, NKX3-1, NMUR1, NOL9, NOTCH4, NPAS1, NSMAF, NT5C, NUP205, P2RY13, PADI2, PAICS, PCNT, PDCD1, PFN2, PHF20L1, PI3, PKD2L1, PKP1, PKP3, PLCG1, PLCL1, PLS3, PNOC, PNPLA2, POU2F1, PRG2, PRKG1, PSD, PSMB3, PSMB5, PTEN, PTGDR, PTPN4, QRSL1, RAB3GAP1, RANBP9, RAPSN, REM1, RGS1, RGS11, RHAG, RHCE, RNASE2, RNGTT, ROBO4, RUNX2, RUVBL1, S100B, SCARF1, SERPINB10, SFN, SH2D1A, SH2D3A, SIGLEC1, SIGLEC6, SIGLEC8, SIT1, SLAMF8, SLPI, SMC6, SNED1, SP140, SPIB, SPN, SPTAN1, SRP54, SSTR3, TBC1D16, TCTN3, TFEC, TIE1, TMED9, TMEM39B, TNFRSF13B, TNFSF11, TP73, TPP2, TRAF3, TRAT1, TREM1, TSLIG3A, TSPO, TUB, TUBB1, UBE2B, UBE2G1, UNG, VCAN, VENTX, VPREB3, VSIG4, VTI1B, WNT16, XCL1, ZCCHC8, ZNF236, ZNF611, ZNF701, ZNF771
